Paper: PMC7414559
Source: Rummagene, which extracts columns of genes from supplementary tables. Genes are given as human symbols even where the study used another organism, and not in the table's order.

Column: 12935_2020_1474_MOESM1_ESM.xlsx-Table_S1-gene
Caption: We screened 20**1**  Additional file 1: Identification of differentlly expressed genes
Genes (270): ABAT, ABHD17C, ACADL, ACSL5, ADH1B, ADORA2B, AGR2, AGR3, AHNAK2, AKAP7, AKR1B10, ALB, ALKAL2, ANKRD22, ANLN, ANO1, ANPEP, ANXA10, AOC1, AOX1, AQP8, ARL14, BACE1, BCAS1, BCL2A1, BEX1, BIK, BLACAT1, BMAL2, BMP4, BNIP3, C19orf33, C6, C7, CAPG, CAPN8, CBS, CCDC110, CCL20, CCNB1, CD55, CDC20, CDCA7, CDH3, CEACAM1, CEACAM5, CEACAM6, CEMIP, CEP55, CKS2, CLDN18, CLDN23, CLIC3, CLRN3, COL10A1, COL11A1, COL12A1, COL17A1, COL8A1, COMP, CORO2A, COXFA4L3, CP, CRIP1, CST1, CTHRC1, CTRL, CTSE, CUZD1, CXCL3, CXCL5, CXCL8, CYP2C18, CYP2S1, DHRS9, DIRAS3, DKK1, DLGAP5, DLK1, DMBT1, DMD, DPEP1, DPP10, DPT, DUOX2, ECM1, ECT2, EGF, EGLN3, ELAPOR1, EPHX1, EPS8L3, EPYC, ERO1B, ERP27, F5, FGL1, FN1, FOXQ1, FUT3, FXYD3, GABRP, GATM, GC, GCNT3, GJB2, GNMT, GPRC5A, GPX2, GSTA1, GUCA1C, HCAR3, HK2, HOMER2, HOXC6, HS3ST1, IAPP, ID1, IFI27, IFI6, IGF2BP3, IGFBP3, IGFL2, IL1RN, INAVA, INHBA, ISG15, ITGA2, ITGA3, KCNJ16, KCNK3, KCNN4, KLF5, KLK1, KLK10, KLK6, KLK7, KRT19, KRT23, KRT6A, KRT7, LAMA3, LAMB3, LAMC2, LCN2, LEFTY1, LEMD1, LGALS2, LGALS4, LMO3, LY6D, LY6E, MALL, MARCO, MELK, MET, MIA, MISP, MLPH, MMP1, MMP11, MMP12, MMP7, MSLN, MST1R, MT1G, MT1M, MTMR11, MUC13, MUC4, MUC5AC, MUCL3, MX1, MYRIP, NMU, NQO1, NR5A2, OAS1, OASL, OLR1, P2RX1, PAIP2B, PAK3, PDIA2, PDK4, PHLDA2, PI3, PLAC8, PLAU, PLEK2, PLPP4, PM20D1, PNLIPRP1, PNLIPRP2, POSTN, PRR15, PSCA, PTPRR, PTTG1, PTX3, PWWP3B, RBPJL, RGN, RNF183, RRM2, S100A11, S100A14, S100A2, S100A4, S100A6, S100P, SACK1D, SCEL, SCGN, SDC1, SDR16C5, SERPINB2, SERPINB3, SERPINB5, SERPINI2, SFN, SFRP5, SFTA2, SGPP2, SHISA2, SLC16A10, SLC26A9, SLC2A1, SLC43A1, SLC44A4, SLC4A11, SLC4A4, SLC6A14, SLCO4A1, SLPI, SMAGP, SPRR1B, SPRR3, SPX, ST6GALNAC1, SULF1, SULT1C2, SYBU, TCN1, TEX11, TFF1, TFF2, TMC5, TMED6, TMEM158, TMEM45B, TMEM52, TMPRSS3, TMPRSS4, TOP2A, TPST2, TPX2, TREM1, TRHDE, TRIM29, TSPAN1, TSPAN8, UBE2T, VILL, VSIG1, VSIG2, WFDC2, WNT2, ZBTB16, ZG16B
